Paper: PMC8243588
Gene lists read by software from the paper's tables and supplementary files (Rummagene). Names were converted to human gene symbols, whatever the organism studied; row order is not kept.

Column: 12920_2021_Article_1012.nxml--Gene
Caption: AUC scores for prediction of relapse, considering the measure of relapse free survival (Table **4**)  Receiver operating curves (ROC) for genes overexpressed in relapse-associated modulesURAHPMID1IP1ZAP70RAB4B.EGLN2ITPKALDOC1RELL1HIST1H1EJADE3ID1FUT5CRY1CLEC3BRMRPFAM166APRR7TCTEX1D4UNC93B2LTB4R2C4orf48TNFRSF25SLC41A2TNFSF9SLC7A5CKS2LMNA
Genes (22): TNFSF9, SLC7A5, CLEC3B, LDOC1, ID1, NICOL1, ZAP70, JADE3, FUT5, LMNA, ITPKA, CRY1, DYNLT4, PRR7, CKS2, RELL1, SLC41A2, TNFRSF25, H1-4, MID1IP1, CIMIP2A, LTB4R2
